Paper: PMC7647564
Source: Rummagene, which extracts columns of genes from supplementary tables. Genes are given as human symbols even where the study used another organism, and not in the table's order.

Column: medi-99-e23051.nxml--Unnamed_0
Caption: The association between IL-1**3**  Meta-analysis of the association between 18 polymorphisms of 7 genes and pediatric asthma risk in ChineseGeneIL-13IL-4ADRB2ADAM33VDR
Genes (5): IL4 VDR ADAM33 ADRB2 IL13
